Gene lists read by software from the paper's tables and supplementary files (Rummagene). Names were converted to human gene symbols, whatever the organism studied; row order is not kept.

Genes (7): MMP9 IL24 AGR2 CRISP3 THY1 SFRP4 AGR3
Column: oncotarget-08-101887.nxml--Protein
Caption: showed higher median L/H values than non-cancer urine; while for several others (CRISP3, CXL14, IL**2**)  Performance of surrogate peptide markers derived from 10 prostate cancer-associated secreted proteins in 20 urine samples (14 cancer and 6 non-cancer samples)P valueaAGR2AGR3CEAM5CEAM6CRISP3CD90CXL14IL24MMP9SFRP4

Paper: PMC5731921
